Paper: PMC4664757 (part 11 of 13)
Source: Rummagene, which extracts columns of genes from supplementary tables. Genes are given as human symbols even where the study used another organism, and not in the table's order.

Column: mmc1.xlsx-RXHX-Human_Gene
Genes (464): ABCB7, ACE2, ACOT9, ACSL4, ADGRG2, ADGRG4, AFF2, AGTR2, AKAP14, ALAS2, ALG13, AMELX, AMMECR1, AMOT, ANOS1, AP1S2, APLN, APOO, APOOL, AR, ARAF, ARHGAP36, ARHGAP4, ARHGAP6, ARHGEF6, ARHGEF9, ARL13A, ARMCX4, ARMCX5-GPRASP2, ARR3, ARSF, ARSH, ARSL, ASB11, ASB9, ATG4A, ATP11C, ATP2B3, ATP6AP1, ATP6AP2, ATP7A, ATRX, ATXN3L, AWAT1, AWAT2, BCAP31, BCLAF3, BCOR, BCORL1, BEND2, BMX, BRWD3, CA5B, CAPN6, CASK, CCDC120, CCNB3, CD99, CD99L2, CDKL5, CENPI, CFAP47, CFP, CHIC1, CHM, CHRDL1, CHST7, CLCN4, CLCN5, CLDN2, CLIC2, CLTRN, CNKSR2, COL4A5, COL4A6, COX7B, CSAG3, CSTF2, CT45A1, CT45A10, CT45A7, CT47A1, CT47A10, CT47A11, CT47A12, CT47A2, CT47A3, CT47A4, CT47A5, CT47A6, CT47A8, CT47A9, CT55, CTPS2, CUL4B, CXorf49, CXorf49B, CXorf58, CXorf66, CYBB, DACH2, DCX, DDX3X, DGAT2L6, DGKK, DHRSX, DIAPH2, DIPK2B, DKC1, DLG3, DMD, DNAAF6, DOCK11, DRP2, EDA, EDA2R, EFHC2, EGFL6, EIF1AX, EIF2S3, ELF4, ELK1, EMD, ENOX2, EOLA2, ERCC6L, F8, F9, FAAH2, FAM120C, FAM133A, FAM199X, FAM50A, FAM9B, FAM9C, FANCB, FATE1, FGD1, FGF13, FHL1, FLNA, FMR1, FMR1NB, FRMD7, FRMPD3, FRMPD4, FUNDC1, G6PD, GAB3, GABRA3, GABRE, GABRQ, GAGE12B, GAGE12C, GAGE12D, GAGE12E, GAGE12F, GAGE12G, GAGE12H, GAGE12I, GAGE12J, GAGE13, GAGE2A, GAGE2C, GAGE2E, GAGE6, GAGE8, GDI1, GEMIN8, GK, GLRA2, GNL3L, GPC3, GPC4, GPKOW, GPM6B, GPR143, GPR173, GPRASP1, GRIA3, GRPR, GUCY2F, GYG2, HCCS, HCFC1, HDAC6, HDAC8, HDX, HEPH, HMGN5, HPRT1, HS6ST2, HSFX1, HSFX2, HTATSF1, HTR2C, HUWE1, IDS, IGBP1, IGSF1, IKBKG, IL13RA1, IL13RA2, IL1RAPL1, IL1RAPL2, INTS6L, IQSEC2, IRAK1, ITIH6, JADE3, KCND1, KDM5C, KDM6A, KIAA1210, KIF4A, KLF8, KLHL13, KLHL34, KLHL4, KRABD4, LAMP2, LANCL3, LHFPL1, LOC100533997, LONRF3, LPAR4, LRCH2, MAGEA1, MAGEA6, MAGEB1, MAGEB10, MAGEB17, MAGEB3, MAGEC3, MAGED1, MAGED2, MAGT1, MAMLD1, MAOA, MAOB, MAP3K15, MAP7D2, MAP7D3, MBNL3, MBTPS2, MCF2, MCTS1, MECP2, MED14, MID1, MID2, MOSPD1, MOSPD2, MPP1, MSL3, MSN, MTM1, MTMR1, MTMR8, MXRA5, NALF2, NBDY, NDP, NEXMIF, NHS, NHSL2, NLGN3, NLGN4X, NONO, NOX1, NRK, NUDT10, NUDT11, NUP62CL, NXF2, NXF2B, NXF3, OCRL, OFD1, OGT, OPHN1, OPN1LW, OTC, OTUD5, PABIR2, PABIR3, PAK3, PASD1, PCDH11X, PCDH19, PCYT1B, PDK3, PFKFB1, PHEX, PHF6, PHF8, PHKA1, PHKA2, PIGA, PIM2, PIN4, PIR, PLAC1, PLP1, PLP2, PLS3, PLXNA3, PNMA3, PNPLA4, POF1B, POLA1, PPEF1, PRDX4, PRKX, PRPS1, PRPS2, PRRG1, PTCHD1, PUDP, PWWP3B, RAB9A, RADX, RAI2, RAP2C, RBBP7, RBM10, RBM3, RBM41, RBMX, RENBP, REPS2, RGN, RIPPLY1, RNF128, RP2, RPGR, RPS6KA3, RPS6KA6, RRAGB, RS1, RTL4, RTL8B, RTL9, SAGE1, SASH3, SATL1, SCML1, SCML2, SERTM2, SH2D1A, SH3BGRL, SH3KBP1, SHROOM2, SHROOM4, SLC16A2, SLC25A43, SLC38A5, SLC9A6, SLC9A7, SLITRK4, SMARCA1, SMC1A, SMPX, SMS, SNX12, SOWAHD, SOX3, SPANXN3, SPANXN4, SPIN3, SRPX, SSX3, SSX4, SSX4B, SSX7, STAG2, STARD8, STEEP1, STK26, STS, SUPT20HL2, SYAP1, SYTL4, SYTL5, TAB3, TAF1, TAF7L, TBC1D8B, TBL1X, TBX22, TCEAL1, TCEAL4, TCEANC, TCP11X2, TENM1, TENT5D, TEX11, TFE3, THOC2, TIMM8A, TKTL1, TLR7, TLR8, TMEM164, TMEM185A, TMEM187, TMEM255A, TMEM35A, TMEM47, TMLHE, TMSB15B, TNMD, TRAPPC2, TREX2, TRMT2B, TRPC5, TRPC5OS, TSC22D3, TSPAN7, TXLNG, UBE2A, UBE2NL, UPRT, USP27X, USP9X, UTP14A, UXT, VBP1, VCX3B, VEGFD, VGLL1, VMA21, VSIG1, VSIG4, WDR13, WDR44, WDR45, WNK3, WWC3, XAGE3, XG, XIAP, XK, XPNPEP2, YY2, ZBTB33, ZC3H12B, ZDHHC15, ZDHHC9, ZFP92, ZFX, ZMYM3, ZNF157, ZNF182, ZNF185, ZNF275, ZNF280C, ZNF41, ZNF449, ZNF674, ZNF711, ZNF75D, ZNF81, ZRSR2

Column: mmc1.xlsx-RXHX-Indian; mmc1.xlsx-RXHX-Human
Genes (94): ACE2, ACSL4, AMELX, AP1S2, APLN, APOO, AR, ARHGEF6, ASB11, ATG4A, ATP6AP2, CASK, CD99L2, CHRDL1, CHST7, CLIC2, CLTRN, DKC1, DLG3, DRP2, EDA2R, EIF1AX, F9, FAM199X, FATE1, FGF13, G6PD, GEMIN8, GLRA2, GPC4, GPM6B, GRPR, HDAC6, HUWE1, IGBP1, INTS6L, LAMP2, LHFPL1, MAGEB1, MAGEB10, MAGED2, MECP2, MOSPD1, MPP1, MSN, MTM1, NDP, NONO, OCRL, OPHN1, PCDH19, PCYT1B, PHKA1, PIGA, PIR, PLAC1, PLS3, PNMA3, PNPLA4, PRDX4, PRKX, PRPS1, PRRG1, RAB9A, RAP2C, RBBP7, RBM3, RBM41, RGN, RNF128, RP2, RRAGB, RTL8B, SASH3, SCML2, SH2D1A, SH3BGRL, SNX12, TENT5D, TFE3, THOC2, TKTL1, TLR8, TMEM164, TMEM185A, TMEM47, TSC22D3, TSPAN7, UPRT, WDR44, WDR45, ZBTB33, ZDHHC15, ZMYM3

Column: mmc3.xlsx-R1-Indian_Gene
Caption: rhesus-human, Chinese rhesus-human, and Chinese–Indian rhesus comparisons in Supplementary File 1, Supplementary File 2, **Supplementary File 3**  Supplementary File 3Mapped probe locations and gene annotations for the Indian rhesus macaque and Chinese rhesus macaque comparison
Genes (360): ACBD6, ACP6, ADD1, ADORA1, ADSS2, AHCYL1, AK2, AK5, AKR7A2, AKT3, ALPL, APH1A, ASPM, ASTN1, ATG4C, ATP1A1, ATP1A2, ATP1B1, ATP2B4, ATP5IF1, AVPR1B, AZIN2, B3GALT2, B4GALT3, BCL10, BCL9, BEND5, BRINP2, BRINP3, BTF3L4, C1QC, CA14, CACYBP, CAMSAP2, CAPN2, CAPZA1, CCDC181, CCSAP, CD1E, CD2, CD247, CD46, CDC20, CDC42, CDC7, CDC73, CDKN2C, CELA3B, CENPL, CEP85, CERS2, CHI3L1, CHRM3, CHRNB2, CHTOP, CLCA1, CLCN6, CLIC4, CMPK1, CNIH4, CNN3, CNTN2, COP1, COQ8A, COX20, CPT2, CREB3L4, CRYZ, CSRP1, CTNNBIP1, CTTNBP2NL, CYB5R1, DBT, DDAH1, DEDD, DEGS1, DENND2D, DESI2, DHRS3, DHX9, DIO1, DIPK1A, DIRAS3, DISC1, DMAP1, DNAJB4, DNAJC8, DPH5, DR1, DSTYK, DTL, DUSP10, EDEM3, EFCAB7, EIF2B3, EIF2D, ELAVL4, ELK4, EMC1, ENO1, EPHA2, EPHX1, ERRFI1, ETNK2, EXOC8, EXTL2, EYA3, FAF1, FAM20B, FASLG, FBXO42, FCGR2A, FCGR2B, FCMR, FGR, FHL3, FMO2, FMO3, FMOD, FOXJ3, FPGT, GALNT2, GFI1, GNAI3, GNB1, GNG12, GNPAT, GOLPH3L, GPBP1L1, GPR37L1, GPX7, GREM2, GTF2B, HAX1, HP1BP3, HPCA, HS2ST1, HSD11B1, IFI16, IFI6, IFT25, IGSF21, IL10, ILF2, IRF6, ISG20L2, IVNS1ABP, JAK1, KCNA3, KCND3, KCNH1, KCNJ10, KCTD3, KDM1A, KLHDC8A, KLHL12, KLHL27, KPNA6, LAMTOR2, LBR, LEPR, LGALS8, LMNA, LMO4, LRIF1, LRRC40, LRRC8B, LRRC8C, LRRC8D, LSM10, LYPLAL1, MACO1, MAGOH, MAN1A2, MEAF6, MECR, METTL18, MGST3, MOV10, MRPS21, MRTO4, MTARC2, MTF1, MUL1, NCDN, NCSTN, NDUFS2, NECAP2, NEGR1, NEK2, NEK7, NLRP3, NOS1AP, NOTCH2, NTPCR, NUCKS1, OAZ3, OLFM3, OLFML3, OTUD7B, OVGP1, P3H1, PADI2, PCGF3, PCSK9, PDE4B, PFDN2, PFKFB2, PGBD2, PGM1, PIGK, PIK3R3, PIP5K1A, PITHD1, PLEKHO1, POGK, POGZ, POLR3GL, PPP1R8, PPP2R5A, PPT1, PRCC, PRDX1, PRDX6, PRELP, PROK1, PROX1, PSEN2, PSMA5, PSMB2, PSMB4, PSRC1, PTGFR, PTP4A2, PTPN22, RAB3B, RAB4A, RABGGTB, RABIF, RAP1A, RBBP4, RBM34, REN, RER1, RERE, RFX5, RGL1, RHBG, RHCE, RIMKLA, RIMS3, RIT1, RNF11, RNF115, RPA2, RPAP2, RPL22, RWDD3, RXRG, S100A10, S100A6, S100PBP, SCNM1, SDHB, SDHC, SEC22B, SELL, SEMA6C, SERPINC1, SF3B4, SGIP1, SH2D5, SH3GLB1, SHC1, SIKE1, SLAMF9, SLC16A1, SLC16A4, SLC19A2, SLC25A44, SLC2A1, SLC30A7, SLC35D1, SLC41A1, SLC45A3, SMAP2, SMG5, SMYD3, SNAPIN, SNIP1, SNRNP40, SNRPE, SPATA6, SPSB1, SRSF4, SSBP3, SSR2, ST6GALNAC3, STX12, STX6, SVBP, SYT2, TADA1, TAF5L, TBCE, TENT5C, TESK2, TGFB2, THRAP3, TIMM17A, TLCD4, TMCC2, TMED5, TMEM50A, TMEM59, TMEM81, TMIGD3, TNFRSF1B, TNFRSF9, TNFSF18, TNNI3K, TNNT2, TNR, TOR1AIP2, TOR3A, TPM3, TPRG1L, TRAF3IP3, TRIM46, TRIM62, TRIM63, TRMT13, TRMT1L, TSNAX, TTC4, TXNDC12, TYW3, UAP1, UBIAD1, UBXN10, UCK2, UHMK1, UQCRH, UTP25, VAMP3, WDR3, WDR77, ZBTB17, ZBTB18, ZC3H11A, ZCCHC17, ZMPSTE24, ZMYM4, ZMYM6, ZNF326, ZNF362, ZNF436, ZNF687, ZNF692, ZNHIT6

Column: mmc3.xlsx-R1-Chinese_Gene
Genes (355): ACBD6, ACP6, ADD1, ADORA1, ADSS2, AHCYL1, AK2, AK5, AKR7A2, AKT3, ALPL, APH1A, ASPM, ASTN1, ATG4C, ATP1A1, ATP1A2, ATP1B1, ATP2B4, ATP5IF1, AVPR1B, AZIN2, B3GALT2, B4GALT3, BCL10, BCL9, BEND5, BRINP2, BRINP3, BTF3L4, C1QC, CA14, CACYBP, CAPN2, CAPZA1, CCDC181, CCSAP, CD1E, CD2, CD46, CD58, CDC20, CDC42, CDC7, CDC73, CDKN2C, CELA3B, CENPL, CEP85, CERS2, CHI3L1, CHRM3, CHRNB2, CHTOP, CLCA1, CLCN6, CLIC4, CMPK1, CNIH4, CNN3, CNTN2, COP1, COQ8A, CPLX1, CPT2, CREB3L4, CRYZ, CTNNBIP1, CTTNBP2NL, CYB5R1, DBT, DDAH1, DEDD, DEGS1, DENND2D, DESI2, DHRS3, DHX9, DIO1, DIPK1A, DIRAS3, DISC1, DMAP1, DNAJB4, DNAJC8, DPH5, DR1, DSTYK, DTL, DUSP10, EDEM3, EFCAB7, EIF2B3, EIF2D, ELAVL4, ELK4, EMC1, ENO1, EPHA2, EPHX1, ERRFI1, ETNK2, EXOC8, EXTL2, EYA3, FAF1, FAM20B, FASLG, FBXO42, FCGR2A, FCGR2B, FCMR, FGR, FHL3, FMO2, FMO3, FMOD, FOXJ3, FPGT, GALNT2, GFI1, GNAI3, GNB1, GNG12, GNPAT, GOLPH3L, GPBP1L1, GPR37L1, GPX7, GREM2, GTF2B, HAX1, HP1BP3, HPCA, HS2ST1, HSD11B1, IFI16, IFI6, IFT25, IGSF21, IL10, ILF2, IRF6, ISG20L2, IVNS1ABP, JAK1, KCNA3, KCND3, KCNH1, KCNJ10, KCTD3, KDM1A, KLHDC8A, KLHL12, KLHL27, KPNA6, LAMTOR2, LBH, LBR, LEPR, LGALS8, LMNA, LMO4, LRIF1, LRRC40, LRRC8B, LRRC8C, LRRC8D, LSM10, LYPLAL1, MACO1, MAGOH, MAN1A2, MEAF6, MECR, METTL18, MGST3, MOV10, MRPS21, MRTO4, MTARC2, MTF1, MUL1, NCDN, NCSTN, NDUFS2, NECAP2, NEGR1, NEK2, NEK7, NLRP3, NOS1AP, NOTCH2, NTPCR, NUCKS1, OAZ3, OLFM3, OLFML3, OTUD7B, OVGP1, P3H1, PADI2, PCGF3, PCSK9, PDE4B, PFDN2, PFKFB2, PGBD2, PGM1, PIGK, PIK3R3, PIP5K1A, PITHD1, PLEKHO1, POGZ, POLR3GL, PPP1R8, PPP2R5A, PPT1, PRCC, PRDX1, PRDX6, PRELP, PROK1, PROX1, PSEN2, PSMA5, PSMB2, PSMB4, PSRC1, PTGFR, PTPN22, RAB3B, RAB4A, RABGGTB, RABIF, RAP1A, RBBP4, RBM34, REN, RER1, RERE, RFX5, RGL1, RHBG, RHCE, RIMKLA, RIMS3, RIT1, RNF11, RNF115, RPA2, RPAP2, RPL22, RXRG, S100A10, S100A6, S100PBP, SCNM1, SDHB, SDHC, SEC22B, SELL, SEMA6C, SERPINC1, SF3B4, SGIP1, SH2D5, SH3GLB1, SHC1, SIKE1, SLAMF9, SLC16A1, SLC16A4, SLC19A2, SLC25A44, SLC2A1, SLC30A7, SLC35D1, SLC41A1, SLC45A3, SMAP2, SMG5, SMYD3, SNAPIN, SNIP1, SNRNP40, SNRPE, SPATA6, SPSB1, SRSF4, SSBP3, SSR2, ST6GALNAC3, STX12, STX6, SVBP, SYT2, TADA1, TAF5L, TBCE, TENT5C, TESK2, TGFB2, THRAP3, TIMM17A, TLCD4, TMCC2, TMED5, TMEM50A, TMEM59, TMEM81, TMIGD3, TNFRSF1B, TNFRSF9, TNFSF18, TNNI3K, TNR, TOR1AIP2, TOR3A, TPM3, TPRG1L, TRAF3IP3, TRIM46, TRIM62, TRIM63, TRMT13, TRMT1L, TSNAX, TTC4, TXNDC12, TYW3, UAP1, UBIAD1, UBXN10, UCK2, UHMK1, UQCRH, UTP25, WDR3, WDR77, XCL1, ZBTB17, ZBTB18, ZC3H11A, ZCCHC17, ZMPSTE24, ZMYM4, ZMYM6, ZNF326, ZNF362, ZNF436, ZNF687, ZNF692, ZNHIT6

Column: mmc3.xlsx-R1-Indian; mmc3.xlsx-R1-Chinese
Genes (351): ACBD6, ACP6, ADD1, ADORA1, ADSS2, AHCYL1, AK2, AK5, AKR7A2, AKT3, ALPL, APH1A, ASPM, ASTN1, ATG4C, ATP1A1, ATP1A2, ATP1B1, ATP2B4, ATP5IF1, AVPR1B, AZIN2, B3GALT2, B4GALT3, BCL10, BCL9, BEND5, BRINP2, BRINP3, BTF3L4, C1QC, CA14, CACYBP, CAPN2, CAPZA1, CCDC181, CCSAP, CD1E, CD2, CD46, CDC20, CDC42, CDC7, CDC73, CDKN2C, CELA3B, CENPL, CEP85, CERS2, CHI3L1, CHRM3, CHRNB2, CHTOP, CLCA1, CLCN6, CLIC4, CMPK1, CNIH4, CNN3, CNTN2, COP1, COQ8A, CPT2, CREB3L4, CRYZ, CTNNBIP1, CTTNBP2NL, CYB5R1, DBT, DDAH1, DEDD, DEGS1, DENND2D, DESI2, DHRS3, DHX9, DIO1, DIPK1A, DIRAS3, DISC1, DMAP1, DNAJB4, DNAJC8, DPH5, DR1, DSTYK, DTL, DUSP10, EDEM3, EFCAB7, EIF2B3, EIF2D, ELAVL4, ELK4, EMC1, ENO1, EPHA2, EPHX1, ERRFI1, ETNK2, EXOC8, EXTL2, EYA3, FAF1, FAM20B, FASLG, FBXO42, FCGR2A, FCGR2B, FCMR, FGR, FHL3, FMO2, FMO3, FMOD, FOXJ3, FPGT, GALNT2, GFI1, GNAI3, GNB1, GNG12, GNPAT, GOLPH3L, GPBP1L1, GPR37L1, GPX7, GREM2, GTF2B, HAX1, HP1BP3, HPCA, HS2ST1, HSD11B1, IFI16, IFI6, IFT25, IGSF21, IL10, ILF2, IRF6, ISG20L2, IVNS1ABP, JAK1, KCNA3, KCND3, KCNH1, KCNJ10, KCTD3, KDM1A, KLHDC8A, KLHL12, KLHL27, KPNA6, LAMTOR2, LBR, LEPR, LGALS8, LMNA, LMO4, LRIF1, LRRC40, LRRC8B, LRRC8C, LRRC8D, LSM10, LYPLAL1, MACO1, MAGOH, MAN1A2, MEAF6, MECR, METTL18, MGST3, MOV10, MRPS21, MRTO4, MTARC2, MTF1, MUL1, NCDN, NCSTN, NDUFS2, NECAP2, NEGR1, NEK2, NEK7, NLRP3, NOS1AP, NOTCH2, NTPCR, NUCKS1, OAZ3, OLFM3, OLFML3, OTUD7B, OVGP1, P3H1, PADI2, PCGF3, PCSK9, PDE4B, PFDN2, PFKFB2, PGBD2, PGM1, PIGK, PIK3R3, PIP5K1A, PITHD1, PLEKHO1, POGZ, POLR3GL, PPP1R8, PPP2R5A, PPT1, PRCC, PRDX1, PRDX6, PRELP, PROK1, PROX1, PSEN2, PSMA5, PSMB2, PSMB4, PSRC1, PTGFR, PTPN22, RAB3B, RAB4A, RABGGTB, RABIF, RAP1A, RBBP4, RBM34, REN, RER1, RERE, RFX5, RGL1, RHBG, RHCE, RIMKLA, RIMS3, RIT1, RNF11, RNF115, RPA2, RPAP2, RPL22, RXRG, S100A10, S100A6, S100PBP, SCNM1, SDHB, SDHC, SEC22B, SELL, SEMA6C, SERPINC1, SF3B4, SGIP1, SH2D5, SH3GLB1, SHC1, SIKE1, SLAMF9, SLC16A1, SLC16A4, SLC19A2, SLC25A44, SLC2A1, SLC30A7, SLC35D1, SLC41A1, SLC45A3, SMAP2, SMG5, SMYD3, SNAPIN, SNIP1, SNRNP40, SNRPE, SPATA6, SPSB1, SRSF4, SSBP3, SSR2, ST6GALNAC3, STX12, STX6, SVBP, SYT2, TADA1, TAF5L, TBCE, TENT5C, TESK2, TGFB2, THRAP3, TIMM17A, TLCD4, TMCC2, TMED5, TMEM50A, TMEM59, TMEM81, TMIGD3, TNFRSF1B, TNFRSF9, TNFSF18, TNNI3K, TNR, TOR1AIP2, TOR3A, TPM3, TPRG1L, TRAF3IP3, TRIM46, TRIM62, TRIM63, TRMT13, TRMT1L, TSNAX, TTC4, TXNDC12, TYW3, UAP1, UBIAD1, UBXN10, UCK2, UHMK1, UQCRH, UTP25, WDR3, WDR77, ZBTB17, ZBTB18, ZC3H11A, ZCCHC17, ZMPSTE24, ZMYM4, ZMYM6, ZNF326, ZNF362, ZNF436, ZNF687, ZNF692, ZNHIT6

Column: mmc3.xlsx-R2-Indian_Gene
Genes (240): ABCC5, ABHD10, ABHD14B, ABHD5, ABHD6, ACAP2, ACTL6A, ADIPOQ, ALCAM, ALDH1L1, AMT, ANAPC13, AP2M1, APEH, ARF4, ARL6, ARMC8, ATG3, ATG7, ATP1B3, ATP2C1, ATP6V1A, AZI2, B3GALNT1, B4GALT4, BAP1, BCL6, BHLHE40, CAMKV, CAV3, CCDC71, CCR1, CCR2, CD200, CD47, CD80, CD86, CEP19, CEP70, CEP97, CFAP91, CGGBP1, CHCHD6, CHMP2B, CLDN1, CLRN1, CMC1, CMSS1, CMTM6, CMTM7, COMMD2, COX17, CRBN, CRTAP, CSTA, CYB561D2, DAG1, DBR1, DCUN1D1, DLG1, DRD3, EAF2, EDEM1, EHHADH, EIF1B, EIF2B5, EIF4A2, EIF4E3, EIF5A2, ELP6, ENTPD3, FAIM, FAM107A, FGF12, FHIT, FOXP1, FSTL1, GBE1, GFM1, GHRL, GK5, GLT8D1, GMPS, GNAI2, GPR160, GPR171, GRM2, GSTT2, GTF2E1, GTPBP8, GXYLT2, HACD2, HCLS1, HDAC11, IFT57, IGSF11, IL12A, IL1RAP, IL20RB, ILDR1, IQCF5, IQSEC1, ITGB5, JAGN1, KCNAB1, KCNH8, KCNMB2, KLHDC8B, KLHL24, KPNA1, LAMB2, LAMP3, LHFPL4, LRRN1, LXN, LYZL4, LZTFL1, MAP4, MAPKAPK3, MB21D2, MFN1, MITF, MLF1, MME, MOBP, MRAS, MRPL47, MSL2, NAA50, NCK1, NCKIPSD, NDUFAF3, NFYB, NLGN1, NR1I2, NXPE3, OXNAD1, OXSR1, OXTR, P2RY1, P2RY12, PAK2, PARL, PCCB, PDCD10, PDE12, PEX5L, PHF7, PIK3CA, PLSCR1, PLSCR4, POPDC2, POU1F1, PPARG, PPP2R3A, PRICKLE2, PROS1, PSMD6, PXYLP1, QTRT2, RAB6B, RABL3, RAF1, RBM5, RBP2, RFC4, RIOX2, RNF7, ROPN1B, RSRC1, RTP4, SACM1L, SATB1, SCHIP1, SEC13, SEC22A, SEC22C, SEC62, SELENOK, SELENOT, SENP5, SERPINI1, SETD5, SIAH2, SLC15A2, SLC25A20, SLC25A26, SLC35A5, SLC35G2, SLC38A3, SLC41A3, SLC6A11, SLC7A14, SLMAP, SMC4, SNRK, SRPRB, SSR3, ST6GAL1, SUCLG2, SYNPR, TADA3, TAFA1, TAGLN3, TAMM41, TBC1D5, TBCCD1, TEX264, TFDP2, TFG, TFRC, TIMMDC1, TIMP4, TM4SF1, TM4SF18, TMEM108, TMEM39A, TMEM45A, TNFSF10, TNIK, TOMM70, TOP2B, TOPBP1, TRA2B, TRPC1, TUSC2, UBA3, UBE2E2, UBP1, UMPS, UQCRC1, USP13, VGLL4, VIPR1, WDR6, WDR82, WNT7A, XXYLT1, ZBTB38, ZMAT3

Column: mmc3.xlsx-R2-Chinese_Gene
Genes (241): ABCC5, ABHD10, ABHD14B, ABHD5, ABHD6, ACAP2, ACTL6A, ADIPOQ, ALCAM, ALDH1L1, AMT, ANAPC13, AP2M1, APEH, ARF4, ARL6, ARMC8, ATG3, ATG7, ATP1B3, ATP2C1, ATP6V1A, AZI2, B3GALNT1, B4GALT4, BCL6, BHLHE40, CAMKV, CAV3, CCDC71, CCR1, CCR2, CD200, CD47, CD80, CD86, CEP19, CEP70, CEP97, CFAP91, CGGBP1, CHCHD6, CHMP2B, CLDN1, CLRN1, CMC1, CMSS1, CMTM6, COMMD2, COX17, CRBN, CRTAP, CSTA, CYB561D2, DAG1, DBR1, DCUN1D1, DLG1, DRD3, EAF2, EDEM1, EHHADH, EIF1B, EIF2B5, EIF4A2, EIF4E3, EIF5A2, ELP6, ENTPD3, FAIM, FAM107A, FGF12, FHIT, FOXP1, FSTL1, GBE1, GEMIN8, GFM1, GHRL, GK5, GLRA2, GMPS, GNAI2, GPM6B, GPR160, GPR171, GRM2, GTF2E1, GTPBP8, GXYLT2, HACD2, HCLS1, HDAC11, IFT57, IGSF11, IL12A, IL1RAP, IL20RB, ILDR1, IQCF5, IQSEC1, ITGB5, JAGN1, KCNAB1, KCNH8, KCNMB2, KGD4, KLHDC8B, KLHL24, KPNA1, LAMB2, LAMP3, LHFPL4, LRRN1, LXN, LYZL4, LZTFL1, MAP4, MAPKAPK3, MB21D2, MFN1, MITF, MLF1, MME, MOBP, MRAS, MRPL47, MSL2, NAA50, NCK1, NCKIPSD, NDUFAF3, NFYB, NLGN1, NR1I2, NXPE3, OXNAD1, OXSR1, OXTR, P2RY1, P2RY12, PAFAH1B3, PAK2, PARL, PCCB, PDCD10, PDE12, PEX5L, PIK3CA, PLSCR1, PLSCR4, POPDC2, POU1F1, PPARG, PPP2R3A, PRICKLE2, PROS1, PSMD6, PXYLP1, QTRT2, RAB5A, RAB6B, RAB9A, RABL3, RAF1, RBM5, RBP2, RFC4, RIOX2, RNF7, ROPN1B, RSRC1, RTP4, SACM1L, SATB1, SCHIP1, SEC13, SEC22A, SEC22C, SEC62, SELENOK, SELENOT, SENP5, SERPINI1, SETD5, SIAH2, SLC15A2, SLC25A20, SLC25A26, SLC35A5, SLC35G2, SLC38A3, SLC41A3, SLC6A11, SLC7A14, SLMAP, SMC4, SNRK, SRPRB, SSR3, ST6GAL1, SUCLG2, SYNPR, TADA3, TAFA1, TAGLN3, TAMM41, TBC1D5, TBCCD1, TEX264, TFDP2, TFG, TFRC, TIMMDC1, TIMP4, TM4SF1, TM4SF18, TMEM108, TMEM39A, TMEM45A, TNFSF10, TNIK, TOMM70, TOP2B, TOPBP1, TRA2B, TRPC1, TUSC2, UBA3, UBE2E2, UBP1, UMPS, UQCRC1, USP13, VGLL4, VIPR1, WDR6, WNT7A, XXYLT1, ZBTB38, ZMAT3

Column: mmc3.xlsx-R2-Indian; mmc3.xlsx-R2-Chinese
Genes (234): ABCC5, ABHD10, ABHD14B, ABHD5, ABHD6, ACAP2, ACTL6A, ADIPOQ, ALCAM, ALDH1L1, AMT, ANAPC13, AP2M1, APEH, ARF4, ARL6, ARMC8, ATG3, ATG7, ATP1B3, ATP2C1, ATP6V1A, AZI2, B3GALNT1, B4GALT4, BCL6, BHLHE40, CAMKV, CAV3, CCDC71, CCR1, CCR2, CD200, CD47, CD80, CD86, CEP19, CEP70, CEP97, CFAP91, CGGBP1, CHCHD6, CHMP2B, CLDN1, CLRN1, CMC1, CMSS1, CMTM6, COMMD2, COX17, CRBN, CRTAP, CSTA, CYB561D2, DAG1, DBR1, DCUN1D1, DLG1, DRD3, EAF2, EDEM1, EHHADH, EIF1B, EIF2B5, EIF4A2, EIF4E3, EIF5A2, ELP6, ENTPD3, FAIM, FAM107A, FGF12, FHIT, FOXP1, FSTL1, GBE1, GFM1, GHRL, GK5, GMPS, GNAI2, GPR160, GPR171, GRM2, GTF2E1, GTPBP8, GXYLT2, HACD2, HCLS1, HDAC11, IFT57, IGSF11, IL12A, IL1RAP, IL20RB, ILDR1, IQCF5, IQSEC1, ITGB5, JAGN1, KCNAB1, KCNH8, KCNMB2, KLHDC8B, KLHL24, KPNA1, LAMB2, LAMP3, LHFPL4, LRRN1, LXN, LYZL4, LZTFL1, MAP4, MAPKAPK3, MB21D2, MFN1, MITF, MLF1, MME, MOBP, MRAS, MRPL47, MSL2, NAA50, NCK1, NCKIPSD, NDUFAF3, NFYB, NLGN1, NR1I2, NXPE3, OXNAD1, OXSR1, OXTR, P2RY1, P2RY12, PAK2, PARL, PCCB, PDCD10, PDE12, PEX5L, PIK3CA, PLSCR1, PLSCR4, POPDC2, POU1F1, PPARG, PPP2R3A, PRICKLE2, PROS1, PSMD6, PXYLP1, QTRT2, RAB6B, RABL3, RAF1, RBM5, RBP2, RFC4, RIOX2, RNF7, ROPN1B, RSRC1, RTP4, SACM1L, SATB1, SCHIP1, SEC13, SEC22A, SEC22C, SEC62, SELENOK, SELENOT, SENP5, SERPINI1, SETD5, SIAH2, SLC15A2, SLC25A20, SLC25A26, SLC35A5, SLC35G2, SLC38A3, SLC41A3, SLC6A11, SLC7A14, SLMAP, SMC4, SNRK, SRPRB, SSR3, ST6GAL1, SUCLG2, SYNPR, TADA3, TAFA1, TAGLN3, TAMM41, TBC1D5, TBCCD1, TEX264, TFDP2, TFG, TFRC, TIMMDC1, TIMP4, TM4SF1, TM4SF18, TMEM108, TMEM39A, TMEM45A, TNFSF10, TNIK, TOMM70, TOP2B, TOPBP1, TRA2B, TRPC1, TUSC2, UBA3, UBE2E2, UBP1, UMPS, UQCRC1, USP13, VGLL4, VIPR1, WDR6, WNT7A, XXYLT1, ZBTB38, ZMAT3

Column: mmc3.xlsx-R3-Indian_Gene
Genes (213): ABCB1, ACTL6B, ACTR3B, AGK, AGR2, AKR1B1, ANKIB1, ANKMY2, ASZ1, ATP5PO, AVL9, AZGP1, BACH1, BAZ1B, BCAP29, BLVRA, BPGM, BRI3, BTG3, BUD23, BZW2, C2CD2, CALU, CAPZA2, CAV1, CAV2, CBR3, CBX3, CCDC126, CCL24, CCM2, CCT8, CD36, CDCA7L, CDK5, CDK6, CEP41, CFTR, CHCHD2, CHCHD3, CHN2, CLDN12, CLDN14, CLDN8, CNPY4, COA1, COL1A2, COX19, COXFA4, CSTB, CTTNBP2, CUX1, CYP3A4, CYP3A43, CYP3A5, CYP3A7, DMTF1, DNAJB6, DNAJB9, DNAJC2, DUS4L, DYNC1I1, DYRK1A, EIF4H, ELAPOR2, ELMO1, EPHB6, EZH2, FAM133B, FAM20C, FAM221A, FAM3C, FGL2, FKBP14, FOXP2, GABPA, GAL3ST4, GALNT17, GCC1, GGCT, GIMAP2, GIMAP4, GNG11, GPNMB, GPR22, GPR37, GPR85, GRB10, GRIK1, GRM8, GTF2I, GTF2IRD1, HBP1, HECW1, HNRNPA2B1, HTR5A, HYCC1, ICA1, IFNAR1, IFRD1, IFT22, IGFBP3, IL6, IMMP2L, ITGB8, KBTBD2, KCND2, KDELR2, KLHL7, KRIT1, LANCL2, LCA5L, LRRC4, MALSU1, MEST, MET, MIOS, MKLN1, MRM2, MRPS33, MTPN, MX1, MX2, NCAPG2, NDUFA5, NEUROD6, NPC1L1, NPSR1, NPY, NT5C3A, NUDCD3, NUDT1, NUP42, OR2A2, ORAI2, ORC5, PAPOLB, PHTF2, PIK3CG, PKNOX1, PLEKHA8, PNPLA8, POR, PPIA, PPP1R17, PRMT2, PRSS37, PSMA2, PTN, PTPRZ1, PWP2, RAB19, RALA, RAMP3, RAPGEF5, RFC2, RHEB, RINT1, RNF133, RPA3, RSBN1L, RSPH1, RUNX1, S100B, SEMA3C, SETD4, SFRP4, SKAP2, SLC35B4, SMARCD3, SMURF1, SNX10, SOSTDC1, SP4, SRI, SRPK2, SSBP1, ST7, STARD3NL, STX1A, SUMO3, SYPL1, TAC1, TAX1BP1, TCAF2, TES, TIAM1, TMED4, TMEM168, TMEM196, TMEM209, TMEM213, TMEM248, TMUB1, TNPO3, TOMM7, TPST1, TRAPPC10, TRIM24, UBE2G2, UBE2H, USP16, VPS26C, VSTM2A, WASL, WEE2, WNT2, YKT6, YWHAG, ZKSCAN1, ZNF655, ZNF862, ZSCAN25

Column: mmc3.xlsx-R3-Chinese_Gene
Genes (208): ABCB1, ACTL6B, ACTR3B, AGK, AGR2, AKR1B1, ANKIB1, ANKMY2, ARHGAP5, ASZ1, ATP5PO, AVL9, AZGP1, BACH1, BAZ1B, BCAP29, BLVRA, BPGM, BRI3, BTG3, BUD23, BZW2, C2CD2, CALU, CAPZA2, CAV1, CAV2, CBR3, CBX3, CCDC126, CCL24, CCM2, CCT8, CD36, CDCA7L, CDK5, CDK6, CEP41, CFTR, CHCHD2, CHCHD3, CHN2, CLDN12, CLDN14, CLDN8, CNPY4, COA1, COL1A2, COX19, COXFA4, CTTNBP2, CUX1, CYP3A4, CYP3A43, CYP3A5, CYP3A7, DMTF1, DNAJB6, DNAJB9, DNAJC2, DUS4L, DYNC1I1, DYRK1A, ELAPOR2, ELMO1, EPHB6, EZH2, FAM133B, FAM20C, FAM221A, FAM3C, FGL2, FKBP14, FOXP2, GABPA, GAL3ST4, GALNT17, GCC1, GGCT, GIMAP2, GIMAP4, GNG11, GPNMB, GPR22, GPR37, GPR85, GRB10, GRIK1, GRM8, GTF2I, GTF2IRD1, HBP1, HECW1, HNRNPA2B1, HTR5A, HYCC1, ICA1, IFNAR1, IFRD1, IFT22, IGFBP3, IL6, IMMP2L, ITGB8, KBTBD2, KCND2, KDELR2, KLHL7, KRIT1, LANCL2, LCA5L, LEP, LRRC4, MALSU1, MEST, MET, MIOS, MKLN1, MRM2, MRPS33, MTPN, MX1, MX2, NCAPG2, NDUFA5, NEUROD6, NPC1L1, NPSR1, NPY, NT5C3A, NUDCD3, NUDT1, NUP42, OR2A2, ORC5, PAPOLB, PHTF2, PIK3CG, PKNOX1, PLEKHA8, PNPLA8, POR, PPP1R17, PRMT2, PRSS2, PRSS37, PSMA2, PTN, PTPRZ1, PWP2, RAB19, RALA, RAMP3, RAPGEF5, RFC2, RHEB, RINT1, RNF133, RPA3, RSBN1L, RSPH1, RUNX1, S100B, SEMA3C, SETD4, SFRP4, SKAP2, SLC35B4, SMARCD3, SNX10, SOSTDC1, SP4, SRI, SRPK2, SSBP1, ST7, STARD3NL, SUMO3, SYPL1, TAC1, TAX1BP1, TCAF2, TES, TMED4, TMEM168, TMEM196, TMEM209, TMEM213, TMEM248, TNPO3, TOMM7, TPST1, TRAPPC10, TRIM24, UBE2G2, UBE2H, USP16, VPS26C, VSTM2A, WASL, WEE2, WNT2, YKT6, YWHAG, ZKSCAN1, ZNF655, ZNF862, ZSCAN25

Column: mmc3.xlsx-R3-Indian; mmc3.xlsx-R3-Chinese
Genes (205): ABCB1, ACTL6B, ACTR3B, AGK, AGR2, AKR1B1, ANKIB1, ANKMY2, ASZ1, ATP5PO, AVL9, AZGP1, BACH1, BAZ1B, BCAP29, BLVRA, BPGM, BRI3, BTG3, BUD23, BZW2, C2CD2, CALU, CAPZA2, CAV1, CAV2, CBR3, CBX3, CCDC126, CCL24, CCM2, CCT8, CD36, CDCA7L, CDK5, CDK6, CEP41, CFTR, CHCHD2, CHCHD3, CHN2, CLDN12, CLDN14, CLDN8, CNPY4, COA1, COL1A2, COX19, COXFA4, CTTNBP2, CUX1, CYP3A4, CYP3A43, CYP3A5, CYP3A7, DMTF1, DNAJB6, DNAJB9, DNAJC2, DUS4L, DYNC1I1, DYRK1A, ELAPOR2, ELMO1, EPHB6, EZH2, FAM133B, FAM20C, FAM221A, FAM3C, FGL2, FKBP14, FOXP2, GABPA, GAL3ST4, GALNT17, GCC1, GGCT, GIMAP2, GIMAP4, GNG11, GPNMB, GPR22, GPR37, GPR85, GRB10, GRIK1, GRM8, GTF2I, GTF2IRD1, HBP1, HECW1, HNRNPA2B1, HTR5A, HYCC1, ICA1, IFNAR1, IFRD1, IFT22, IGFBP3, IL6, IMMP2L, ITGB8, KBTBD2, KCND2, KDELR2, KLHL7, KRIT1, LANCL2, LCA5L, LRRC4, MALSU1, MEST, MET, MIOS, MKLN1, MRM2, MRPS33, MTPN, MX1, MX2, NCAPG2, NDUFA5, NEUROD6, NPC1L1, NPSR1, NPY, NT5C3A, NUDCD3, NUDT1, NUP42, OR2A2, ORC5, PAPOLB, PHTF2, PIK3CG, PKNOX1, PLEKHA8, PNPLA8, POR, PPP1R17, PRMT2, PRSS37, PSMA2, PTN, PTPRZ1, PWP2, RAB19, RALA, RAMP3, RAPGEF5, RFC2, RHEB, RINT1, RNF133, RPA3, RSBN1L, RSPH1, RUNX1, S100B, SEMA3C, SETD4, SFRP4, SKAP2, SLC35B4, SMARCD3, SNX10, SOSTDC1, SP4, SRI, SRPK2, SSBP1, ST7, STARD3NL, SUMO3, SYPL1, TAC1, TAX1BP1, TCAF2, TES, TMED4, TMEM168, TMEM196, TMEM209, TMEM213, TMEM248, TNPO3, TOMM7, TPST1, TRAPPC10, TRIM24, UBE2G2, UBE2H, USP16, VPS26C, VSTM2A, WASL, WEE2, WNT2, YKT6, YWHAG, ZKSCAN1, ZNF655, ZNF862, ZSCAN25

Column: mmc3.xlsx-R4-Indian_Gene
Genes (194): ADGB, ADTRP, AGPAT1, AIG1, AKAP12, ANKRD6, ASF1A, BAG2, BEND6, CAP2, CCDC167, CCHCR1, CCND3, CD2AP, CD83, CD9, CDC40, CDC50A, CDC5L, CDKN1A, CDSN, CENPW, CEP57L1, CLVS2, CMTR1, CNKSR3, CNPY3, CNR1, COL10A1, CRISP1, CYB5R4, CYP39A1, DEFB114, DHX16, DUSP22, ECHDC1, EEF1E1, EFHC1, ELOVL4, ENPP4, EXOC2, FAM162B, FAM8A1, FAXC, FBXL4, FBXO9, FGD2, FIG4, FLOT1, FOXP4, FUT9, GABBR1, GCLC, GFOD1, GINM1, GJA1, GLO1, GLYATL3, GMDS, GMNN, GRM1, GSTA1, GSTA2, GSTA3, GSTA4, GTF2H4, GTPBP2, H1-6, HDDC2, HEY2, HFE, HINT3, HS3ST5, IFNGR1, IPCEF1, IRAK1BP1, IRF4, KCNQ5, KCTD20, KHDC1, KIAA0408, KLHL32, LCA5, LMBRD1, LRRC1, LRRC73, LY6G6C, MAD2L1BP, MCHR2, MCM3, MDFI, MEA1, MED23, METTL24, MICB, MLN, MMUT, MOXD1, MPC1, MRAP2, MRPS18A, MRPS18B, MYO6, NFYA, NOL7, NR2E1, NRSN1, NT5DC1, NUDT3, NUP153, NUS1, OPRM1, OR2B3, OSTM1, PACRG, PDSS2, PEX3, PHACTR1, PKIB, PLAGL1, PLG, POPDC1, POPDC3, PPP1R11, PREP, PRIM2, PRL, PRR3, PRRC2A, PRSS35, PSMB1, PSMB9, PSMG4, PTK7, QRSL1, RHAG, RMND1, RNASET2, RNF144B, RNF8, RPF2, RPL10A, RPL7L1, RWDD1, SACK1B, SEC63, SERINC1, SERPINB1, SERPINB9, SHPRH, SLC16A10, SLC17A5, SLC18B1, SLC25A27, SLC35A1, SLC35B3, SLC35F1, SMPD2, SNAP91, SNRNP48, SNX14, SNX3, SOBP, SSR1, STK38, STX7, SUPT3H, SYNCRIP, TAAR1, TAB2, TAPBP, TCP1, TFB1M, TFEB, TMEM170B, TNFAIP3, TPD52L1, TRAF3IP2, TRAM2, TRAPPC3L, TRMT11, TSPYL4, UFL1, UQCC2, UST, VEGFA, VIP, WTAP, XPO5, YIPF3, ZBTB2, ZDHHC14, ZNF322, ZNF451

Column: mmc3.xlsx-R4-Chinese_Gene
Genes (196): ADGB, ADTRP, AGPAT1, AIG1, AKAP12, ANKRD6, ASF1A, BAG2, BEND6, CAP2, CCDC167, CCHCR1, CCND3, CD2AP, CD83, CD9, CDC40, CDC50A, CDC5L, CDKN1A, CDSN, CENPW, CEP57L1, CLVS2, CMTR1, CNKSR3, CNPY3, CNR1, COL10A1, CRISP1, CYB5R4, CYP39A1, DEFB114, DEK, DHX16, DUSP22, ECHDC1, EEF1E1, EFHC1, ELOVL4, ENPP4, EXOC2, FAM162B, FAM8A1, FAXC, FBXL4, FBXO9, FGD2, FIG4, FLOT1, FOXP4, FUT9, GABBR1, GCLC, GFOD1, GINM1, GJA1, GLO1, GLYATL3, GMDS, GMNN, GRM1, GSTA1, GSTA2, GSTA3, GSTA4, GTF2H4, GTPBP2, H1-6, HDDC2, HEY2, HFE, HINT3, HS3ST5, IFNGR1, IPCEF1, IRAK1BP1, IRF4, KCNQ5, KCTD20, KHDC1, KIAA0408, KLHL32, LCA5, LMBRD1, LRRC1, LRRC73, LY6G6C, MAD2L1BP, MCHR2, MCM3, MDFI, MEA1, MED23, METTL24, MICB, MLN, MMUT, MOG, MOXD1, MPC1, MRAP2, MRPS18A, MRPS18B, MYO6, NFYA, NOL7, NR2E1, NRSN1, NT5DC1, NUDT3, NUP153, NUS1, OPRM1, OR2B3, OSTM1, PACRG, PDSS2, PEX3, PHACTR1, PKIB, PLAGL1, PLG, POPDC1, POPDC3, PPP1R11, PREP, PRIM2, PRL, PRR3, PRRC2A, PRSS35, PSMB1, PSMB9, PSMG4, PTK7, QRSL1, RHAG, RMND1, RNASET2, RNF144B, RNF8, RPF2, RPL10A, RPL7L1, RWDD1, SEC63, SERINC1, SERPINB1, SERPINB6, SERPINB9, SHPRH, SLC16A10, SLC17A5, SLC18B1, SLC25A27, SLC35A1, SLC35B3, SLC35F1, SMPD2, SNAP91, SNRNP48, SNX3, SOBP, SSR1, STK38, STX7, SUPT3H, SYNCRIP, TAAR1, TAB2, TAPBP, TCP1, TFB1M, TFEB, TMEM170B, TMSB10, TNFAIP3, TPD52L1, TRAF3IP2, TRAM2, TRAPPC3L, TRMT11, TSPYL4, UFL1, UQCC2, UST, VEGFA, VIP, WTAP, XPO5, YIPF3, ZBTB2, ZDHHC14, ZNF322, ZNF451

Column: mmc3.xlsx-R4-Indian; mmc3.xlsx-R4-Chinese
Genes (192): ADGB, ADTRP, AGPAT1, AIG1, AKAP12, ANKRD6, ASF1A, BAG2, BEND6, CAP2, CCDC167, CCHCR1, CCND3, CD2AP, CD83, CD9, CDC40, CDC50A, CDC5L, CDKN1A, CDSN, CENPW, CEP57L1, CLVS2, CMTR1, CNKSR3, CNPY3, CNR1, COL10A1, CRISP1, CYB5R4, CYP39A1, DEFB114, DHX16, DUSP22, ECHDC1, EEF1E1, EFHC1, ELOVL4, ENPP4, EXOC2, FAM162B, FAM8A1, FAXC, FBXL4, FBXO9, FGD2, FIG4, FLOT1, FOXP4, FUT9, GABBR1, GCLC, GFOD1, GINM1, GJA1, GLO1, GLYATL3, GMDS, GMNN, GRM1, GSTA1, GSTA2, GSTA3, GSTA4, GTF2H4, GTPBP2, H1-6, HDDC2, HEY2, HFE, HINT3, HS3ST5, IFNGR1, IPCEF1, IRAK1BP1, IRF4, KCNQ5, KCTD20, KHDC1, KIAA0408, KLHL32, LCA5, LMBRD1, LRRC1, LRRC73, LY6G6C, MAD2L1BP, MCHR2, MCM3, MDFI, MEA1, MED23, METTL24, MICB, MLN, MMUT, MOXD1, MPC1, MRAP2, MRPS18A, MRPS18B, MYO6, NFYA, NOL7, NR2E1, NRSN1, NT5DC1, NUDT3, NUP153, NUS1, OPRM1, OR2B3, OSTM1, PACRG, PDSS2, PEX3, PHACTR1, PKIB, PLAGL1, PLG, POPDC1, POPDC3, PPP1R11, PREP, PRIM2, PRL, PRR3, PRRC2A, PRSS35, PSMB1, PSMB9, PSMG4, PTK7, QRSL1, RHAG, RMND1, RNASET2, RNF144B, RNF8, RPF2, RPL10A, RPL7L1, RWDD1, SEC63, SERINC1, SERPINB1, SERPINB9, SHPRH, SLC16A10, SLC17A5, SLC18B1, SLC25A27, SLC35A1, SLC35B3, SLC35F1, SMPD2, SNAP91, SNRNP48, SNX3, SOBP, SSR1, STK38, STX7, SUPT3H, SYNCRIP, TAAR1, TAB2, TAPBP, TCP1, TFB1M, TFEB, TMEM170B, TNFAIP3, TPD52L1, TRAF3IP2, TRAM2, TRAPPC3L, TRMT11, TSPYL4, UFL1, UQCC2, UST, VEGFA, VIP, WTAP, XPO5, YIPF3, ZBTB2, ZDHHC14, ZNF322, ZNF451

Column: mmc3.xlsx-R5-Indian_Gene
Genes (153): ABCE1, ADGRL3, ADH1A, ADH1B, AGA, ALB, ANAPC4, ANKRD50, AP1AR, ARFIP1, ATP8A1, BMPR1B, CBR4, CCNA2, CCNI, CD38, CDKL2, CHIC2, CLRN2, CNOT6L, COMMD8, COPS4, CPE, CRMP1, CXCL13, CYP4V2, DCK, DCTD, DHX15, EDNRA, EIF4E, ELMOD2, ELOVL6, ENPEP, EXOC1, FBXO8, FBXW7, G3BP2, GAB1, GABRA2, GASK1B, GLRB, GNPDA2, GPM6A, GPR78, GRIA2, GRSF1, GRXCR1, GSTCD, GUCY1B1, HADH, HERC3, HHIP, HNRNPD, HNRNPDL, HPGDS, HS3ST1, HSD17B11, IL15, IL21, INTS12, IRF2, JADE1, JAKMIP1, JCHAIN, KIAA0232, KIT, KLF3, LAMTOR3, LAP3, LCORL, LDB2, LIAS, LRAT, LSM6, LYAR, MAD2L1, MAPK10, METAP1, METTL14, MFAP3L, MGST2, MMAA, MND1, MSMO1, MSX1, MTHFD2L, NAA15, NDNF, NDST3, NFKB1, NOA1, NOAZFP, NSG1, NUDT9, OCIAD2, ODAM, PAQR3, PARM1, PDLIM3, PLA2G12A, PLAC8, POLR2B, PPID, PPP2R2C, PPP3CA, PROM1, PRSS12, RAB28, RAB33B, RBPJ, RCHY1, RELL1, RHOH, RWDD4, SCD5, SCLT1, SETD7, SGMS2, SLAIN2, SLC25A31, SLC7A11, SMAD1, SMARCA5, SPATA4, SRP72, STAP1, STOX2, STX18, SULT1B1, TACR3, TAPT1, TBC1D1, TBC1D19, TLR1, TLR10, TLR2, TLR3, TMEM144, TMEM156, TMEM165, TMEM184C, TMEM33, TRAM1L1, TSPAN5, UBE2D3, UBE2K, UGDH, UGT2A3, USP38, USP46, VEGFC, WDR19
